Paper: PMC10816476
Gene lists read by software from the paper's tables and supplementary files (Rummagene). Names were converted to human gene symbols, whatever the organism studied; row order is not kept.

Column: ijms-25-01303.nxml-Table_1-Symbol
Genes (9): GIGYF2, UCHL1, HTRA2, PRKN, LRRK2, PINK1, PARK7, FBXO7, SNCA

Column: ijms-25-01303.nxml-Table_1-Gene
Genes (9): FBXO7, SNCA, USP24, PINK1, PARK7, UCHL1, LRRK2, HTRA2, GIGYF2
